Paper: PMC10219689
Source: Rummagene, which extracts columns of genes from supplementary tables. Genes are given as human symbols even where the study used another organism, and not in the table's order.

Column: medi-102-e33775.nxml--Gene_symbol; medi-102-e33775.pdf-1-Unnamed_2
Caption: the GEO database (GSE110580) using the Limma package in R software. This analysis identified 1**2**  Information of 16 DEcircRNAs after the screeningTNS3BTAF1ARF4NUP98TMLHEUBR2XRCC5GTF2F2DGKDSCAPERPHF20BACE2AFF4PRKCASTT3BB3GALTL
Genes (16): AFF4 PRKCA TMLHE SCAPER PHF20 TNS3 ARF4 XRCC5 B3GLCT NUP98 BACE2 UBR2 GTF2F2 STT3B BTAF1 DGKD
